Source: Rummagene, which extracts columns of genes from supplementary tables. Genes are given as human symbols even where the study used another organism, and not in the table's order.

Genes (5): CP, YES1, TFF2, NDP, ST6GALNAC4
Column: JPR2012-748206.nxml--Type
Caption: collagen [32]. Several of the proteolytic activities related with ECM degradation are summarized in **Table 1**  Extracellular parasite-derived proteases that degrade human ECM proteinsNDICPSPI, IIII, III, IV, VIVMMPYes

Paper: PMC3390111
